Paper: PMC4387713 (part 4 of 4)
Source: Rummagene, which extracts columns of genes from supplementary tables. Genes are given as human symbols even where the study used another organism, and not in the table's order.

Column: supp_gad.255984.114_Table_S4.xlsx-S4B-Up_Nanog_KD-Unnamed_1
Caption: Supplemental Material
Genes (1298): A2M, AASDHPPT, ABCA1, ABCB9, ABHD14A, ABR, ACAD11, ACADVL, ACCS, ACER3, ACKR3, ACP2, ACSF2, ACSS2, ACTA2, ACTG2, ACTR10, ADA, ADAM15, ADAM19, ADAMTS19, ADAMTSL2, ADCY6, ADGRG1, ADGRL2, ADGRL4, ADK, AEBP1, AFAP1L2, AFF3, AFMID, AGPAT4, AGRN, AHNAK, AKAP11, AKAP12, AKR1C2, AKR7A2, ALCAM, ALDH5A1, ALOX5AP, ALPK2, ALS2, AMOT, AMPH, ANAPC13, ANGPT1, ANGPTL2, ANGPTL4, ANK2, ANKFY1, ANKRD1, ANKRD17, ANKRD36B, ANO4, ANTXR1, ANTXR2, ANXA1, ANXA2, ANXA5, AP1M1, AP1S2, APAF1, APCDD1, APLN, APLNR, APLP1, APOA1, APOLD1, APPBP2, ARB2A, ARHGAP15, ARHGAP21, ARHGAP28, ARHGDIB, ARHGEF17, ARID3A, ARID4A, ARID5B, ARK2C, ARL1, ARL2BP, ARL4A, ARL4C, ARL6IP5, ARMCX1, ARMCX3, ARMCX6, ARRDC3, ARSB, ARSD, ASAP1, ASAP2, ASB8, ASMTL, ASXL1, ATF5, ATF6, ATG4A, ATM, ATOH8, ATP1A2, ATP6AP1, ATP6V0D1, ATP6V0E2, ATP6V1B1, ATP7A, ATP9A, AUTS2, AXIN2, AXL, B3GALT6, B3GLCT, BAALC, BAG3, BAZ2B, BBS2, BBS7, BBX, BCAR1, BCHE, BCL6, BCL7C, BCORL1, BGN, BIN1, BIVM, BMF, BMI1, BMP4, BMP5, BMP7, BNIP3L, BOC, BPNT2, BRMS1L, BTBD17, BTBD3, BTG1, BTG3, BTN2A1, C1QTNF6, C5, CADM1, CADM4, CALB2, CALD1, CALU, CALY, CAMK2N1, CAMSAP2, CAP2, CARD8, CASP2, CASP7, CAST, CAV1, CBFB, CBX4, CCDC102A, CCDC92, CCM2, CCN1, CCN2, CCND1, CCND2, CCNG2, CCNI, CCP110, CD151, CD248, CD276, CD44, CD47, CD58, CD63, CD99, CD99L2, CDC25B, CDC42EP4, CDC42EP5, CDH10, CDH11, CDH2, CDH23, CDH6, CDK14, CDK19, CDK20, CDK5R1, CDK5RAP2, CDK5RAP3, CDK6, CDKN1A, CDKN1B, CDKN1C, CDKN2A, CDKN2B, CDX2, CEMIP2, CENPF, CEP41, CERCAM, CETN2, CFAP36, CGGBP1, CHD9, CHIC2, CHST15, CHST3, CHSY3, CHURC1, CIAO1, CITED2, CKAP4, CLCN7, CLDN15, CLEC11A, CLEC3A, CLIP1, CLIP3, CLK1, CLN5, CLSTN1, CMPK1, CMTM3, CNKSR3, CNN1, CNN3, CNOT6, CNPY4, CNRIP1, CNTFR, CNTNAP1, COIL, COL11A1, COL12A1, COL13A1, COL18A1, COL1A1, COL1A2, COL2A1, COL3A1, COL4A1, COL4A2, COL4A5, COL4A6, COL5A1, COL5A2, COL6A3, COL7A1, COL8A1, COL9A1, COLEC12, COMMD1, COMMD3, COMMD8, COMP, COTL1, CPE, CPEB1, CPNE8, CPQ, CPS1, CPT1C, CPXM1, CRABP1, CRABP2, CRBN, CREG1, CRELD1, CRIP1, CRIP2, CRIPT, CRISPLD1, CRTC3, CRYAB, CRYZL1, CSAD, CSNK1G1, CSPG4, CST3, CTDSPL, CTNNB1, CTNNBIP1, CTNS, CTSB, CTSV, CTXN1, CUEDC1, CUEDC2, CX3CL1, CXXC4, CXXC5, CYB5D2, CYB5R1, CYBRD1, CYP1B1, DAB2, DACH1, DACT1, DACT3, DAG1, DAP, DAZAP2, DBN1, DCAF6, DCBLD2, DCHS1, DCN, DCTN3, DDIT4, DDR2, DECR1, DEGS1, DENND2A, DENND2B, DENND5B, DENND6B, DHRS2, DHX40, DICER1, DISP1, DIXDC1, DKK2, DKK3, DLC1, DLK1, DLX1, DLX3, DMD, DNAJA1, DNAJB2, DNAJC12, DNAJC9, DNALI1, DNM1L, DOCK1, DOCK10, DOCK11, DOCK7, DPY19L1, DPY19L4, DPYSL2, DPYSL4, DSTN, DUSP22, DUSP3, DUSP6, DYNC2I1, DYNLL2, DYNLT2B, DYRK4, E2F2, EBF1, ECM1, EDN1, EDNRA, EEF1AKMT1, EEF1AKMT3, EFEMP2, EFHD1, EFNA1, EFNB1, EFNB2, EFNB3, EFS, EGFLAM, EGR2, EHD1, EMILIN1, EML1, EML4, EMP1, EMP3, ENC1, ENDOD1, ENG, ENO3, ENPP2, ENTREP3, EPB41L5, EPDR1, EPHA4, EPM2AIP1, ERCC1, ESAM, ETS1, ETV5, EVA1B, EVL, EYA1, F10, F2R, F2RL2, FAABTP, FABP7, FADS1, FAHD1, FAM110B, FAM120B, FAM13B, FAM181B, FAM234A, FAM43A, FAM53C, FAM89B, FARP1, FAT1, FBLN1, FBLN2, FBN2, FBRS, FBXL2, FBXO11, FCHSD2, FGFBP3, FGFR3, FIBCD1, FILIP1L, FLNC, FMNL3, FN3KRP, FNBP1, FNDC3A, FNDC3B, FOLR1, FOXD2, FOXO3, FOXO3B, FRMD3, FRMD4A, FRMD6, FRZB, FST, FSTL1, FXYD6, FYN, FYTTD1, FZD1, FZD2, FZD3, G6PD, GAB2, GADD45A, GALC, GAMT, GAS1, GAS6, GBA1, GBE1, GBX2, GDF10, GFRA1, GGH, GHDC, GLCE, GLI3, GLIPR1, GLIPR2, GLRB, GLT8D2, GNAS, GNG11, GNG12, GNS, GOLIM4, GPC3, GPER1, GPM6B, GPR161, GPR162, GPRC5C, GPSM1, GRB10, GREM1, GRK5, GSDME, GSN, GSTA4, GSTK1, GSTM2, GTPBP6, GYPC, H2BC12, H2BC21, H2BC5, HABP4, HACD3, HAPLN1, HARS1, HBE1, HBEGF, HECTD2, HEPH, HES4, HEYL, HIPK2, HLA-DMA, HMGA2, HNMT, HNRNPUL2, HOMER3, HOXA2, HOXA5, HOXA9, HOXB2, HOXB5, HOXB7, HOXB8, HOXC4, HOXC6, HOXC8, HOXD1, HS6ST2, HSBP1, HSD11B1L, HSD17B11, HSPA5, HTRA1, ID2, ID3, IDH2, IER5, IER5L, IFI16, IFI27L1, IFI27L2, IFI44L, IFI6, IFNAR1, IFT88, IGDCC3, IGDCC4, IGF2R, IGFBP2, IGFBP3, IGFBP5, IGFBP7, IGSF11, IKBIP, IL10RB, IL11RA, ILK, INPP1, INPP4B, INSIG2, IP6K1, IP6K3, IQCK, IRF2BP2, IRS1, IRX3, ISYNA1, ITFG1, ITGA1, ITGA5, ITGA8, ITGAV, ITGB1, ITGB1BP1, ITPKB, ITPRID2, JAM3, JOSD1, JPH4, JUND, KANK4, KAT2B, KCTD1, KCTD10, KCTD20, KIFAP3, KLF6, KLHDC8B, KLHL13, KLHL22, KLHL42, KLHL5, KLHL8, KLHL9, KRT222, L1CAM, LAMA1, LAMB1, LAMB2, LAMC1, LAMP2, LAYN, LEF1, LEPROT, LFNG, LGALS1, LGALS3BP, LHFPL6, LHX2, LILRB1, LIMCH1, LIN28B, LINGO1, LIX1, LMAN2L, LMF2, LMNA, LMO4, LNPK, LOX, LOXL1, LOXL4, LPAR1, LPAR4, LPAR6, LPIN1, LPL, LPP, LRCH2, LRIG1, LRP4, LRRC17, LRRC32, LRRC41, LRRN3, LSAMP, LSP1, LUM, LY6H, LYPD1, LYRM1, LYRM2, LZIC, MACROH2A1, MAF, MAGED2, MALT1, MAMDC2, MAMLD1, MAN1B1, MAN2B2, MAP1A, MAP1B, MAP1LC3B, MAP1LC3C, MAP2, MAP3K20, MAP7D1, MAPK10, MARCKS, MATN2, MBNL1, MBNL2, MBNL3, MBTPS1, MDK, MECOM, MED31, MEF2C, MEIS2, MEOX1, MEST, MFSD1, MGAT3, MGMT, MKNK1, MLLT11, MMP11, MMP23B, MMP7, MMRN1, MN1, MOAP1, MOB3A, MOB3C, MOXD1, MPC1, MRC2, MRPS33, MRPS6, MSL3, MSRA, MSRB2, MSRB3, MSX1, MSX2, MT2A, MTCH2, MTMR11, MUSTN1, MVB12B, MVP, MXD4, MXRA5, MXRA7, MXRA8, MYCN, MYH9, MYL4, MYL6B, MYL9, MYLIP, MYO18A, MYOF, MZF1, NAALAD2, NAB1, NABP1, NAP1L5, NBPF10, NBPF20, NBPF8, NCALD, NCAM1, NCOA1, NCOA6, NCSTN, NDEL1, NDN, NDRG1, NDST4, NDUFA6, NDUFAF3, NECTIN3, NEDD9, NEFL, NEFM, NES, NETO2, NEXN, NFIC, NIBAN2, NICN1, NIN, NISCH, NKD1, NKX3-2, NLGN3, NME5, NMNAT2, NMRAL1, NNT, NONO, NOTCH2, NOTCH3, NOX4, NPC2, NPHP3, NPTN, NR2F1, NR2F2, NRCAM, NRGN, NRIP1, NSF, NTF3, NTM, NUAK1, NUMA1, NXF1, NYNRIN, OAF, OCRL, ODF2, ODF2L, OLIG3, OPRL1, OPTN, OSCP1, OXR1, P2RX6, P3H1, P3H3, P3H4, P4HA1, P4HA2, PAFAH1B1, PAG1, PAK2, PALLD, PALM, PAM, PAMR1, PAPPA, PAQR8, PARD6G, PARM1, PARVA, PAX3, PBK, PCBP4, PCDH17, PCDH18, PCDH19, PCDH7, PCDH9, PCOLCE, PCOLCE2, PCSK5, PCTP, PCYOX1, PDCD4, PDE4D, PDGFC, PDGFRA, PDGFRB, PDLIM7, PDS5B, PDYN, PEA15, PEG10, PFDN1, PFKFB4, PFKM, PFN2, PHACTR3, PHC2, PHF20L1, PHF21A, PHPT1, PHTF1, PI15, PICALM, PIEZO2, PIGQ, PIGS, PIK3IP1, PIK3R1, PIK3R2, PITPNM1, PKDCC, PKIA, PKNOX2, PLA2G2A, PLA2G4B, PLAGL1, PLAT, PLAU, PLCB4, PLCG1, PLD3, PLEKHA4, PLEKHG3, PLOD1, PLOD2, PLOD3, PLP1, PLPP3, PMEL, PMP22, PMVK, PNMA1, PNMA2, POFUT2, POGLUT1, POGLUT3, POLR2A, POLR3GL, PON2, POU3F2, PPM1F, PPME1, PPP1R14C, PPP1R18, PPP6R2, PREPL, PRICKLE1, PRICKLE2, PRKAA1, PRKAR1A, PRKD1, PRMT2, PROS1, PRR14, PRR3, PRRC2B, PRRT2, PRRX1, PRRX2, PRSS23, PRTG, PSAP, PTGER4, PTGR3, PTN, PTOV1, PTPRA, PTPRD, PTPRM, PTTG1IP, PWWP3B, PXDN, QPRT, RAB22A, RAB23, RAB31, RAB32, RAB40B, RAB5B, RAB7B, RAB9B, RABEP1, RABGAP1, RAI1, RALB, RALGDS, RASL10B, RBCK1, RBFOX2, RBM5, RBMS1, RBMS3, RCAN1, RCBTB2, RCN1, RCOR3, RDX, REEP3, RELL1, REPIN1, RFTN1, RFTN2, RFX7, RFXANK, RGL1, RGMA, RGS16, RGS20, RGS5, RHBDD2, RHOB, RHOC, RHOJ, RHOQ, RHOU, RIN2, RNF103, RNF144A, RNF149, RNF170, RNF182, RNF213, RNF43, RNFT1, RNFT2, RO60, ROR2, RP9, RPS23, RPS27L, RPS6KA2, RPS6KA3, RPS6KA5, RRAGB, RRAS, RSPO3, RUFY3, RUNX2, RXRB, S100A10, S100A11, S100A13, S100A16, S100A3, S100A4, SASH1, SAT1, SCARB2, SCD5, SCHIP1, SCMH1, SCML1, SCPEP1, SCRG1, SCUBE3, SCYL1, SDC2, SDK2, SDSL, SELENBP1, SELENOP, SEMA3A, SEMA3B, SEMA3C, SENP7, SERF2, SERINC1, SERPINA3, SERPINF1, SERPING1, SERTAD2, SERTAD4, SESN3, SESTD1, SETBP1, SETMAR, SGCE, SGSH, SGSM2, SH2D3C, SH3BGR, SH3BGRL, SH3BGRL3, SH3KBP1, SH3PXD2A, SHANK3, SHCBP1, SHROOM3, SIDT2, SIL1, SIPA1L2, SIRPA, SKA2, SKAP2, SLC10A7, SLC16A4, SLC22A17, SLC25A3, SLC25A42, SLC29A4, SLC2A1, SLC2A10, SLC2A6, SLC30A7, SLC35B2, SLC35B3, SLC35E1, SLC38A6, SLC41A3, SLC44A2, SLC49A4, SLC5A3, SLC66A2, SLC7A11, SLIT2, SLIT3, SLITRK1, SMAD3, SMAP2, SMARCA1, SMARCD3, SMOC1, SMPDL3A, SMYD2, SNAI2, SNAPIN, SNCA, SNX14, SNX29, SOBP, SORBS2, SORCS1, SOX10, SOX11, SOX9, SP8, SPA17, SPARC, SPHK1, SPON1, SPOP, SPP1, SPRED2, SPRY1, SPRY2, SPSB4, SREK1, SRGAP3, SRPK2, SRPRB, SRPX, SRPX2, SRR, SRSF8, SSBP2, SSR1, ST13, ST3GAL5, ST6GALNAC3, STARD8, STAT2, STC1, STK36, STK40, STMN1, STMN2, STOM, STOX1, STRA6, STX12, STXBP6, SUGT1, SULF1, SULF2, SULT1A1, SULT1A2, SULT1A4, SUN2, SUPT3H, SUSD1, SVBP, SVIL, SYAP1, SYNM, SYT11, SYTL2, SYTL4, TACC1, TAGLN, TAGLN3, TANC1, TBC1D19, TBC1D9, TBC1D9B, TBCD, TBL1X, TCEA2, TCEA3, TCEAL9, TCF12, TCF25, TCF4, TCTN1, TEK, TENM4, TENT5A, TERF2IP, TEX2, TFAP2A, TFAP2B, TFDP2, TFPI, TGFB2, TGFBI, TGFBR3, TGM2, THBS1, THBS3, THRA, THUMPD2, TIAM2, TIMP1, TIMP2, TIMP3, TIPARP, TKTL1, TLE4, TM4SF1, TM7SF2, TMCO1, TMED1, TMED5, TMEM100, TMEM106C, TMEM107, TMEM109, TMEM119, TMEM132A, TMEM14A, TMEM169, TMEM170B, TMEM175, TMEM178A, TMEM218, TMEM38B, TMEM45A, TMEM50B, TMEM98, TMEM9B, TMUB2, TMX1, TMX4, TNFAIP6, TNFRSF10B, TNFRSF11B, TNFRSF19, TNFRSF21, TNS3, TOM1, TP53BP1, TP53I3, TP53INP1, TPM1, TPM2, TPP1, TRAK1, TRAM2, TRAPPC2, TRIL, TRIM2, TRIM44, TRIM5, TRIM8, TRIM9, TRO, TSC22D1, TSC22D2, TSEN34, TSPAN18, TSPAN3, TSPAN5, TSPAN6, TSPAN9, TSPO, TTC13, TTC29, TTC3, TTL, TTLL1, TTYH1, TTYH2, TTYH3, TUBA1A, TUBB6, TWIST1, TWSG1, TXNIP, TYK2, TYMS, UBE2E3, UBE2J1, UBE2L6, UBE2Q2, UBQLN4, UCN2, UCP2, UFM1, UGT2B7, UHRF1, ULBP1, UQCR10, UROS, VAMP2, VAMP3, VAMP7, VASH1, VASN, VCAM1, VCAN, VEZF1, VGLL4, VIM, VPS26A, VPS35, VWF, WASHC3, WDR13, WDR19, WDR26, WDR33, WDR54, WFDC1, WFIKKN1, WFS1, WIPF1, WLS, WNT3A, WNT5A, WNT8A, WSB1, XPNPEP1, YAP1, YPEL5, ZBTB16, ZC3H11B, ZC3H12C, ZCCHC24, ZDHHC8, ZDHHC9, ZEB2, ZFHX3, ZFHX4, ZFP36L1, ZFP90, ZFP91, ZMAT3, ZMYND11, ZNF106, ZNF112, ZNF185, ZNF20, ZNF25, ZNF343, ZNF362, ZNF37A, ZNF415, ZNF423, ZNF428, ZNF446, ZNF467, ZNF503, ZNF518B, ZNF521, ZNF573, ZNF618, ZNF664, ZNF680, ZNF706, ZNF84, ZNRF3, ZSWIM7

Column: supp_gad.255984.114_Table_S2.xlsx-S2D-Decreased_H3K4me3_2h_SB-Table_S2D_Genes_from_Table_S2A_that_show_decreased_H3K4me3_after_2h_of_SB-431542_treatment
Caption: Supplemental Material
Genes (107): AADAT, ABCD1, ABHD12B, ACTL6A, ADAMTSL2, AGTPBP1, APP, ARL4A, ARSL, AZIN1, BCL9, BST2, CALCR, CALD1, CAV2, CCN2, CER1, CGNL1, COL5A2, CST1, CYB5A, CYP1B1, DAPK1, DLEC1, DPPA4, EDNRB, EEF1A2, EPHA2, ETS1, F2RL1, FAM174B, FGD3, FGF13, FGF8, FZD7, GAL, GDF3, GMPR, GPR20, IFITM1, INVS, KCNK12, KLF12, LDB2, LEFTY1, LMNB1, LRFN5, LRRN2, MAD2L1, MAPK10, MDGA2, MGAT4C, NANOG, NES, NLRP12, NODAL, NTS, OLFML3, P2RY1, P3H2, PCDH10, PCNX1, PDGFB, PIM1, PIPOX, PITX2, PJA1, PLP1, PLPP3, PLPP7, PMEPA1, PODXL, POU5F1, PRDM14, PTBP1, RAB17, RAB38, RNASE1, RNF19A, SATB2, SCGB3A2, SERPINE1, SERPINF1, SLC25A23, SLC38A1, SLCO3A1, SMAD7, SNX16, SPATS2L, SPRY2, SPRY4, STC2, SYT4, SYT6, TBL1XR1, TENT5B, TFPI, THBS2, TNC, TPM4, TRAF3IP2, TRIML2, TUBB2A, VAMP8, VGLL4, WDR4, WNT3

Column: supp_gad.255984.114_Table_S1.xlsx-S1A-Down_H3K4me3_Act_vs_SB_2h-Unnamed_12
Caption: Supplemental Material
Genes (306): A2ML1, AADAT, ABCD1, ABHD12B, ACTL6A, ADAMTSL2, ADAMTSL5, ADGRL2, ADGRL4, AGO1, AGTPBP1, AGTR1, AKAP7, ALG1L2, ALKBH2, ALPK2, ANO8, APOBEC3D, APOBEC4, APP, ARHGAP40, ARHGEF10, ARHGEF10L, ARL4A, ARSJ, ARSL, ATXN1, AZIN1, BCAT1, BCL2L14, BCL9, BEX3, BHLHE40, BST2, BTBD19, BTLA, BUD13, C13orf42, C2orf80, C4orf33, C4orf51, C7orf33, CALCR, CALD1, CAPS2, CAV2, CCL26, CCN2, CD200, CDH11, CDH4, CELF4, CER1, CGNL1, COL5A2, CPA6, CRIPTO, CSMD3, CST1, CSTF2T, CT83, CTSF, CTSO, CYB5A, CYP1B1, DAPK1, DLEC1, DLG2, DMD, DNAH14, DPP10, DPPA4, DUSP10, DUSP26, DYRK1A, EDNRB, EEF1A2, ELF2, EOGT, EPHA2, EPHA3, ETS1, F2RL1, FADS6, FAM133A, FAM174B, FAM9C, FAT2, FGD3, FGF13, FGF4, FGF8, FILIP1L, FLNA, FZD7, GAL, GDF3, GJA5, GMPR, GNB1L, GOLPH3L, GPC6, GPD2, GPM6A, GPR20, GRIA3, GUCY2C, HAO2, HHLA1, HMCN1, HOXB13, HPDL, HTR2C, IFIT2, IFITM1, IL22RA1, IL34, IL6, IMPACT, IMPG1, INVS, IRF2BPL, IRS1, ISX, ITM2C, ITPR3, KCNK12, KDM2B, KDM4C, KHDRBS2, KHDRBS3, KLF12, KLHDC7A, KLRG2, KRTAP19-8, LDB2, LEFTY1, LHFPL6, LMNB1, LRFN5, LRRN2, LSM4, MAD2L1, MAGEB17, MAN2A1, MAPK10, MB21D2, MDGA2, MEIS3, MFHAS1, MGAT4C, MOBP, MOSPD1, NANOG, NCKAP1, NEDD9, NEGR1, NES, NHP2, NHSL1, NKD2, NLRP12, NLRP3, NMBR, NODAL, NPAP1, NRXN1, NT5C2, NTS, NUDT11, OLFML3, OR5H15, P2RY1, P3H2, PABPC4L, PABPC5, PAK1, PARP11, PCDH10, PCNX1, PCSK9, PDE4D, PDGFB, PDHB, PDK1, PDLIM5, PER3, PIF1, PIGY, PIM1, PIPOX, PITX2, PIWIL4, PJA1, PKM, PLAAT5, PLAGL1, PLP1, PLPP3, PLPP7, PLXNB2, PMEPA1, PODXL, POLD4, POU2F1, POU5F1, POU5F1B, PRDM14, PRDX4, PTBP1, PVALEF, PXN, PYDC2, RAB11FIP3, RAB17, RAB18, RAB38, RAB4A, RAP2A, RASAL2, RASEF, RGS3, RGS5, RIT2, RMI2, RNASE1, RNASE4, RNF19A, RORB, S100G, SACK1F, SALL4, SATB2, SCGB3A2, SERPINE1, SERPINF1, SH2D4B, SH3BP2, SLC22A2, SLC25A19, SLC25A23, SLC2A14, SLC38A1, SLC5A9, SLC9A9, SLCO3A1, SMAD7, SMARCA2, SNAI1, SNX16, SORL1, SOX14, SPATS2L, SPMIP10, SPRY2, SPRY4, SSTR1, ST6GAL1, ST6GALNAC2, ST6GALNAC5, STC2, SULT1C4, SYT4, SYT6, TBL1XR1, TENM2, TENT5B, TEX44, TFPI, THBS2, TLR5, TMEM17, TMEM216, TMEM229A, TMT1A, TNC, TPM4, TRAF3IP2, TREH, TRIM71, TRIML2, TRPC7, TRPS1, TUBB2A, UBE2D2, USH2A, VAMP8, VANGL1, VASH2, VCL, VGLL4, WASF1, WDR26, WDR4, WEE1, WFDC3, WHAMM, WNT3, ZBTB38, ZMYND8, ZNF280C, ZNF397, ZNF398, ZNF483, ZNF608, ZP2

Column: supp_gad.255984.114_Table_S1.xlsx-S1B-Up_H3K4me3_Act_vs_SB_2h-Unnamed_12
Caption: Supplemental Material
Genes (12): B4GALNT4, CDK14, CDX2, DDX50, H2AC6, MT1E, MT1X, MTMR8, NR2F2, RCC2, SLC30A1, SMAD7
